Paper: PMC12583626
Gene lists read by software from the paper's tables and supplementary files (Rummagene). Names were converted to human gene symbols, whatever the organism studied; row order is not kept.

Column: 41433_2025_Article_3987.nxml-Table_2-Unnamed_0
Genes (12): ALMS1 CRB1 ABCA4 SLC38A8 CNGA3 CACNA1F TRPM1 CFAP410 RPE65 MYO7A CNGB3 RDH12
